Paper: PMC11928767
Gene lists read by software from the paper's tables and supplementary files (Rummagene). Names were converted to human gene symbols, whatever the organism studied; row order is not kept.

Column: CAM4-14-e70819-s001.docx-2-Genes
Genes (6): ALDH1A1, AGPAT4, TGFA, PPARGC1A, FABP4, GPAT3

Column: CAM4-14-e70819-s001.docx-3-Name
Genes (7): PPARGC1A, AGPAT4, FABP4, TGFA, GPAT3, ALDH1A1, GAPDH
